Paper: PMC8132449
Gene lists read by software from the paper's tables and supplementary files (Rummagene). Names were converted to human gene symbols, whatever the organism studied; row order is not kept.

Column: 12864_2021_7554_MOESM10_ESM.txt--Gene_name
Caption: 29 and 27 genes, respectively, from the ARS-UCD1.2 and the UOA_Angus_1 alignments (Fig. 3, **Supplementary File 10:**)  Additional file 10 Table S7: Candidate selection signatures detected using ARS-UCD1.2 as reference. Genomic coordinates, CLR values, P-values and encompassed genes for 40 candidate selection signatures
Genes (12): CAMK1D CCDC3 GLE1 HEXA HMG20A ITM2C KIAA0825 MARK1 PDZRN4 R3HDM1 RASSF9 SCAMP1
